Paper: PMC8084958
Gene lists read by software from the paper's tables and supplementary files (Rummagene). Names were converted to human gene symbols, whatever the organism studied; row order is not kept.

Column: 41408_2021_Article_473.nxml--BOR_cycle
Caption: not provide any additional clinically meaningful improvement in the detection of disease. In subject **1**  HRMS detects sustained increases in monoclonal light chain before standard methods doNDC20C6C7C15C8C14C21C31
Genes (8): C12orf57, C2, C4A, C5, C6, C7, C9, SUPT20H

Column: 41408_2021_Article_473.nxml--Sustained_M-protein_increase_by_HRMS
Genes (6): C6, C7, NDP, PLAC8, POLR3G, TBL1XR1
